Paper: PMC8212951
Source: Rummagene, which extracts columns of genes from supplementary tables. Genes are given as human symbols even where the study used another organism, and not in the table's order.

Column: fnut-08-652984.nxml--Trait
Genes (6): APEX1, CACNA1A, CAT, FUT1, PPOX, SOD1
